Paper: PMC7526191
Source: Rummagene, which extracts columns of genes from supplementary tables. Genes are given as human symbols even where the study used another organism, and not in the table's order.

Column: 12864_2020_7095_MOESM4_ESM.xlsx-Sheet1-Unnamed_4
Caption: values were normalized (ZFst, ZHp) using the Z-transformation method. Totally, we identified 1519 and 8**4**  Additional file 4: Table S4. A summary of genes from ZHp
Genes (615): TDO2 OGDH DOCK7 SPRED1 BACH2 RSAD1 JAK2 RAPGEF4 ADAM32 NUTF2 RBFA PSMA2 RAD23A MYRF CUEDC2 PDE4D BBOF1 TUSC1 PELI1 INHBC USP10 ACAD11 UBQLN1 RANBP3L EXOSC1 CEP57L1 ATG5 VAC14 CHMP4A BSCL2 DHH LRRIQ4 STIM1 TRAIP EMC7 KDM6B FUBP1 NDUFAF7 CDK4 TSPAN31 CERS1 ALKBH5 CCNE1 NEXN CEBPZ DPH6 SNX17 PSME1 P4HA1 IMMP2L KDM3A HOXA1 UBE2W UPF1 PRXL2A GNA11 CPA5 SLC13A3 CAMTA1 PTPN6 IFNAR1 GOLGB1 FARSA MMS19 REC8 LRP2 XKR4 GJA10 CCDC88A KLF1 ACBD6 SERTAD1 BAZ2B OPRK1 KIAA1549L TMEM115 CROT HILPDA ANGPTL3 BAHD1 GSKIP AP2S1 BTRC PTK2 EPHA6 LRIF1 SLC26A8 ASB17 COL18A1 TCF4 HOXA6 GPATCH8 MAST1 C2CD5 NSMCE2 DCAF11 AVIL CPNE6 TP73 ZNF804B SCAMP2 FAABTP PHB2 TNPO1 TSSK4 PDE4B THAP2 MTMR4 DENND5A CA10 HECA FLII MIB2 ATXN2 INKA1 TMEM278 PFDN5 DNLZ CBLN1 GTF3C2 PNKP DYNC1I2 ST3GAL5 PCDH15 B3GAT3 CCM2 RNF31 MTSS1 LAMP3 COPE SMC3 MXRA8 CYS1 PNISR PCCB EDC4 RFTN2 SRR CASP8AP2 TEX14 AGAP2 AAAS ZNF207 HYDIN CCDC92B FTSJ3 RTN4RL1 AMIGO3 NLGN1 AURKAIP1 CALR METTL1 FBXL15 MON1A HIPK4 HNRNPR ATN1 AKT2 CTSO ADCY3 KLHL1 DPCD NPR2 MLH1 PCK2 PEAK1 PSKH1 CDKL1 IP6K1 AUTS2 CSKMT PDE1C DDX42 FAM221B NRG3 INTS5 IQCB1 ACSF2 MYDGF KLHL36 KALRN CENPT SRCAP TOP3A RPP25 MAP4K5 DYDC1 KPNB1 IL10RB GBF1 LARP1B PLA2G4A SUFU LRRTM4 IL4I1 HOMER1 NET1 CBLN4 HPSE2 ITSN2 ATOH8 JMJD1C MSL2 HES1 ETNK1 MCC CCDC43 RASA2 ZZEF1 LRRC31 RNF227 CLN3 IVD PRSS56 NAALADL2 API5 TBX6 ITGA2B KNSTRN NAA38 CARMIL3 TMEM265 SKIC8 EIF4E2 FADS1 CDH2 SMOX TSPAN8 POLL CCDC47 HOXA10 MED12L ZFAND3 ADAMTSL1 RELN EIF2B4 PURB STAT3 DDX50 DNAJC27 MRPL4 EMC9 NPEPPS PUM2 P3H3 GNA15 CAMKV GNG3 PIK3R1 AKT1S1 THAP11 GMPR2 HPS5 UBXN1 CLUH APOBR ESPL1 LRRC7 WDR41 ZNF513 ABI2 CEP41 FOXB2 MRTFB RBM6 DNAJB4 ZSWIM6 RORA MRPL32 CHRM5 HNRNPUL2 KDSR CFAP119 SH2B3 MACF1 GMPPB TMEM150B HOXA5 LANCL1 SPPL3 PSME2 VEGFC EHBP1 ARMC2 KMT5C NXN SNX25 CYFIP1 DAG1 POM121L2 GANAB ANKRD12 PDE3B ATG2B PMPCA TWSG1 TMEM106A CTDSP2 CTSZ MRAP2 NUP54 ZFC3H1 SLC25A28 PRX KIF21A OLFM1 ESR1 CCNL2 CD53 RRM1 BHLHE41 ANKAR DIS3L2 ELOB TPRG1L ECEL1 AVEN ACKR4 PKD1L2 MEIOC SRRM2 NCAPG LRCH3 FSTL5 SYBU ATR RAC3 HIC1 RHEBL1 ONECUT1 BMPR2 MAPK3 HCK CHAD STX6 DIPK1A TTN ALDOA PRKD3 KCNMB3 UCN3 CUX1 MMP23B SLC61A1 PHKG2 WDR7 NRL CHD3 VASN CALCRL CHRND SESN1 DNAH2 THG1L PSTPIP1 XYLT1 SIGLEC11 DUS1L HOXD11 TSFM ROM1 DCAF16 LRRN4CL DYDC2 HOXA3 HERC2 ANKRD65 TNFRSF11A SUGCT NIPA1 TMEM41B TSNAXIP1 UBA7 HOXA7 LRP2BP MEGF6 SMCR8 HINT2 CEBPZOS ENTR1 OTX1 TOB2 RBM5 CARD9 TTC17 DDX21 FGF12 LRRC27 HOXA13 TINF2 BCAT1 NELFCD TSR1 GNB3 CPA1 NUP62 PLEKHH2 FOXP2 TPI1 FEN1 ARMH4 DPP4 SRPK1 ADGRL2 SUCLG2 ASNSD1 BTAF1 TUBAL3 GADD45GIP1 PPP4C ZDHHC16 L2HGDH DHX57 RHBDL3 DNAJA4 KITLG PPM1G PHYKPL MPI NBR1 HOXA11 VPS4B PSMA3 DNAJC18 PHLPP1 FAM171A2 KIAA1614 NRN1L NEDD8 LPCAT3 INHBE MARS2 MYCBPAP HOXD10 ASIC2 ST6GALNAC3 S1PR2 SRSF7 HOXD8 TBC1D17 PHKB GRN HOXD9 SLC44A5 AP1AR LLGL1 RNF40 SYCE2 PROB1 NIPA2 ADNP2 PSD BOLL USP5 GDPD3 MIEF2 RYR2 MYCBP2 DPP10 MST1R TNRC6B CDCA3 CMTR2 OXR1 UBE3A TMEM258 GATAD2B R3HDM2 PGBD5 DST RALGAPA1 IPO8 PPIA CUTC SMG6 MYO1G SPATA24 MZB1 TEF CSRNP3 FAM219B CCNP EMG1 MPP4 DNAJA3 DLG2 SLC4A10 FITM1 SPATA6 EML3 NEGR1 CNOT4 GIMAP4 PRKN LCORL LY75 DMAC2L UBTD1 SLC1A3 PLD3 TUBB1 IRF9 PDE4DIP HOXA9 EIF2B3 DVL1 EEF1AKMT3 MRPL20 ACTR10 STK32C SPATA17 ART3 APOB JMY YPEL3 MSH4 SAMD13 IRF2BPL TGM1 PAFAH1B1 DPYSL4 CDHR3 HOXA2 WRAP73 LIN52 RNF123 NEBL AGBL1 TBX19 GLDC CHRNG CACNA2D2 SOX30 ASDURF GSAP SEC22B SNAPC4 BRSK1 HOXD4 CAB39 IPO4 DPH1 CAMK2D SLC19A1 PLXNA2 MPV17 TMEM88 BCO1 MGAT5B TOP1 ARHGEF26 CDHR4 XPR1 ATF7IP2 LRP1B DNASE2 PTPN22 OVCA2 TM9SF1 ATF5 XRN1 DISP2 SLC23A1 PHTF1 COQ3 MCCC1 FOXP1 BSN PRSS33 WAPL SPSB2 LRRC34 FNDC10 HNRNPAB PWWP2B RELCH EPM2AIP1 STARD6 NFKB2 SLC36A4 VWA1 DNAH14 FAXC HOXA4 GPSM1 RSBN1 RTTN NFX1 TRIB2 SI INHBA DPP9 TM9SF4 SGSM2 IL27 ALDH6A1 GDF1 TSPAN11 MAD1L1 ENTPD7 SENP6 HTR1F LGR5 GLI1 ZMIZ2 GCDH KLF11 GTF2H1 GEMIN6 ALS2 PIK3CA SPAG8 GIPC2 LMBR1L ITPR1

Column: 12864_2020_7095_MOESM6_ESM.xlsx-Sheet1-Unnamed_4
Caption: we identified 1519 and 841 candidate genes from ZFst (P < 0.005, ZFst > 2.57**6**)  Additional file 6: Table S6. A summary of genes from XP-EHH
Genes (420): AJAP1 ACTN2 CORIN EPG5 SLC19A1 ZDHHC22 VGLL2 RGS17 CDHR4 NRIP3 NHLRC1 FAM53B FXYD7 DOP1B SLC13A1 MED12L SUGCT SIX6 FER FAM187B IQCH CSTF1 JMJD4 TFAP2A LRRFIP2 GRIA1 MRPL30 VPS41 TMPRSS15 SIRPB2 ZNF37A KCNN2 ANKRD1 PLVAP COQ6 CDK5RAP1 KIF13B SIL1 ADAMTS6 VMP1 PCNA FAM184B TUSC1 SLC30A10 PIGT CDS2 ATP10A SMAD1 MYCT1 PAG1 SLC2A10 FBXL17 TASOR2 NECTIN3 THADA EPO AKR1D1 MITD1 INSM2 GRID1 CCDC91 KCNA2 SCMH1 PROCA1 INTS10 ARHGEF3 NBAS FSHR DBNDD2 ARNT FGF14 TAFA1 CCDC148 BLTP2 LGI4 SPAG5 MARCO EIF2S2 ZNF280B KCNA3 TP53TG5 RNF150 CTSK DEK MIMS2 EEF1AKMT2 OXR1 TXK MAGI2 CTSS LCORL OVOL2 TIGD4 SNTG1 RIDA GABRA5 GTPBP3 ITGBL1 SLC39A11 TP53RK AP3B1 FCRL3 BLOC1S5 PTRH2 EPHA6 MAGI1 TRIP11 PTGER3 PRDM14 DST HAPLN1 AKT2 NR2E1 PAFAH1B1 NFXL1 LYRM4 MTCL1 ACP4 PCLO RBFOX1 FARS2 WDR72 TCF12 RHPN2 CCDC28A MTSS1 TUBAL3 DCAF5 ANO2 TEC TMEM9B INKA1 ARFIP1 MTHFD1L CD53 DGKG SDK1 KLF11 MLH1 RALY RAPGEF4 LRP2BP COL11A1 PTPN21 CCDC171 PLEKHH2 DCAF16 KCNMB2 CNGA1 PTPRB FABP3 SLC14A2 SLC6A5 CENPK PLD3 TPMT ARAP2 GTF3C3 HAVCR2 CDH11 AURKA SPIC MEAK7 GPATCH1 SRARP ROS1 SLC25A40 MACF1 PHKB ELAVL4 ZCCHC17 CBR3 VRK1 CNTN5 CYS1 GPR32 GRM8 PSTPIP2 PRMT3 MGME1 STK39 ADAMTSL1 RHOB HK1 PTPRD NET1 SCN2A CDYL KCNMB4 CCDC194 CNTN4 WASHC1 IP6K1 HYI TTC9B APLF BLM NSFL1C MTRF1L HMBOX1 ALDH6A1 ITK FCRL1 TIAM1 SMIM33 GARIN3 FBXO11 SPATA16 UBA7 NRP2 APBA1 COL12A1 RALGAPA1 CAMK2D MSRA ARL6 SNX5 LRP12 LIG4 PDE1C RTF2 GUCY1A2 ENTPD5 SDF2 ABCA12 GOLPH3L NR3C2 AIG1 ARHGEF19 PRSS38 FKBP4 SAMD12 HTATIP2 CCNP KLHL29 SUPT6H NEGR1 BST2 GCSH SYNE1 BBOF1 CHODL ERBB4 SLC13A3 PDE10A MED7 ECT2L ABRAXAS2 ZAN CSMD3 HGSNAT PROKR2 DTNA LYG2 OCSTAMP BAG1 KLRG2 SNX19 EEF1E1 FCRL5 GFRA2 HSPB7 PROK1 FOXJ2 USF2 SHISA9 MACROD2 AGMO NFX1 ZMYND8 PKD1L2 ZMYM2 MME LRP2 COL18A1 SNAP47 NELL1 LIFR CHMP5 CEP89 PLXDC2 SLC7A9 ST6GALNAC5 FCRL4 CACNA1D ZMAT4 EPHA2 ANGPT1 KCNT2 ASB13 INO80D PRX LIN52 CHD6 ATP5PO MBNL1 FYB2 ASIP VCPIP1 PGBD5 AGBL4 SYS1 LAMA2 SDC4 CYFIP2 RPP40 POMK DSCAM IFT56 POSTN PTPRT CDH2 BPTF THRB HIPK4 KLHL36 FAAP24 ABHD13 TAFA2 SNX25 MIPOL1 SMCHD1 NECAP1 CBFA2T2 ITSN1 TRANK1 HORMAD1 RPP30 NCAPG CCDC178 SPINK4 ADARB1 DPP10 EPB41 INIP ECSCR FBXO48 ZMYM5 TMEM230 WDR76 FXYD3 ROBO1 PPFIBP2 FXYD5 ANO8 SNTA1 DDA1 NKX2-3 UCN3 TNFSF13B FBXO5 CAB39 SLC10A2 RRM2 TANC2 FXYD1 CDH18 ARHGAP20 STING1 CHMP4B CLTC SERTAD1 ARL1 POP1 FRMD5 MAP3K10 PIEZO2 COTL1 PCBP3 NUGGC FBXW7 PLOD2 ARID3B DDX11 HPSE2 IQSEC3 TRUB1 LSR TLL1 FAM204A KLF6 ST6GALNAC3 CRYBG3 C3AR1 PHLPP1 NAALADL2 ELP3 ITPR2 TMEM63C MTR KAZN HPN EPM2AIP1 ATRN NEK11 ITFG2 PGRMC2 ATRNL1 PHACTR2 CTNNA3 INTS9 MEGF6 ATXN3 NIPAL1 TTC21B CASS4 DNAJC18 GCNT7 PTPRO FAM131C MAPT CTNNA2 ZRANB2 ACCSL PRKN UBN2 PGAP1 ERICH5 RNF144B ADGRG6

Column: 12864_2020_7095_MOESM5_ESM.xlsx-Sheet1-Unnamed_4
Caption: and Hp values were normalized (ZFst, ZHp) using the Z-transformation method. Totally, we identified 1**5**  Additional file 5: Table S5. A summary of genes from π-Ratio
Genes (522): CCDC57 LRRTM4 HCK ZMYND8 BCO1 ESPN PHTF1 GUCY1A2 ADCY1 SELENOP ABCG1 SENP6 NLRP10 INSM2 XPR1 CTSO HPS5 CTDSP2 LRRIQ4 CILP2 NEXN ZFP69 ADCY2 DYDC1 ZZEF1 XRCC2 JMY CTNNA2 HERC3 PTTG1IP DGKG TANC2 MYCBPAP RHOU PDE4B GIN1 RPP25 IQCB1 BBOF1 MACF1 SLC33A1 PDE4DIP KANSL1 SUGCT L2HGDH OBSCN COL24A1 NAP1L5 TNRC6A TRA2B SERPINI2 HIVEP1 PSMA2 RBPMS ARHGEF26 PRKN TMEM115 VCPKMT FKBP4 RAVER2 ECSCR CHRND TMPRSS15 CYRIA TLE4 CAMK2D TACC1 NELL2 PSTPIP1 GORASP1 NET1 LRP2BP GRIA1 SOX14 ASDURF DYSF PAFAH1B1 TRAK2 LRRFIP2 CDS2 RSBN1 RHBDL3 DNAJC18 KCNQ1 ESCO2 NTN1 ZMYND10 LMAN1L CACUL1 ATG5 KRT19 ZFP41 TMPRSS11A POP1 RIN3 PIK3R1 CLOCK HAVCR2 GLI4 ZMIZ2 DCUN1D4 PHKB TNFSF14 SPINT4 DPP4 PLEKHA3 TRPS1 ZC3H14 EEF1AKMT3 MLH1 ZFAND3 FBXO8 FBLN2 VPS37C DCAF16 CCDC25 RIDA KDSR FAM219B MACROD2 PPIA PFKFB4 SSBP1 ECEL1 SNAP47 ZNF696 MAFG FUBP1 SLC24A4 HOMER1 ACSF2 CCDC152 PCDH9 TSPAN11 TNRC6B PDE10A NAMPT CSNK1D MRPL14 SLC44A5 TTC29 WDR48 CACNA2D3 PROB1 SPATA6 LAG3 BAG1 DMAC2L ESR1 LAMA1 PDCL2 CHAD SMG6 ADGRL3 NEK10 ADAM32 UBE2G2 SPECC1 PELI1 CRACDL UPF1 ASIP DNTTIP1 KIF9 SLC13A3 LRMDA GLP1R GTF2H1 PTPN13 RUNDC3B SCARB2 ACADM UBR5 MTSS1 TM9SF4 MYCBP TP53TG5 POM121L2 BCAT1 LRP2 VEGFC OGDH MBD5 TSPAN8 NTRK2 STC1 SERINC2 ROBO2 CERS1 WDR49 ST3GAL3 ARHGAP32 SMAP2 POU4F2 SETBP1 WDR72 FBXW7 ATR GIPC2 PRSS56 PTPN21 ADAP1 AGBL4 CIB4 PDCD6IP MRPL4 DYDC2 ANKRD37 C3 PSMA3 GPIHBP1 TNFRSF11B BACH2 SMCO2 MRPL36 RRAGC FANCF UCN2 CLEC6A PCLO NKX2-3 COL7A1 DISC1 CD4 LRRC34 PHF14 UCN3 KLF6 APLF STIM2 PNISR PDE4D MAD1L1 DSN1 LY6H BRSK1 IFRD1 LRRC31 HECA MAGI2 NAALADL2 GPATCH8 EPS8 PRM3 ART3 AUTS2 GUCA2B SLC1A3 ZNF385D MYADML2 GSAP BPGM RASSF1 PIGT MED12L CAB39 TMPO PGBD5 PKD1L2 TAS2R4 CMTR2 GTPBP1 ANO4 GCNT7 SDK1 ATG2B HPSE2 MPI TNFSF15 DPP10 NUBPL TNPO1 GET4 HAPLN1 SUCLG2 UNC13C SLC4A10 GDF1 HECW1 STK32C MAP4K5 SPAG17 MRPL32 MRTFB NHLRC1 CHODL SUN1 PRKRA ARMH4 ACTR10 WDR7 PDS5A SHISA5 RBFA DENND5B THADA PRXL2A UFSP2 SLC36A4 TTC21A DDX11 LRP1B TUBAL3 RHBDL2 PBX4 NPEPPS TSFM KLHL18 DNAH8 SPINK4 ASNSD1 ASB17 EIF4E2 PYCR1 SEC22B RRBP1 SDC4 MSH4 KITLG SIRT7 SACK1F CACNA2D2 RTF2 CMIP AGR2 SAMD13 BHLHE41 DIS3L2 CACNA2D1 CALCRL TNFRSF25 ANKAR NPRL2 NWD1 SIN3B CPLX3 IGFBP1 SCMH1 MAPT ACOT7 STARD3NL KMT5C HIVEP2 LCORL CNTNAP5 DPYSL4 TMEM258 NRG3 NOTUM NR2E3 ACBD6 USP45 SMIM33 VPS4B UMODL1 WFDC3 ZFPM2 SPATA24 IMPDH1 ULK3 LARP1B TTC23 PLA2G4A FBXO48 JOSD1 SPATA17 KCTD21 PPP6R3 SLC19A1 USP35 DBNDD2 MYRF TCF4 HTR1B WDR41 SUN2 LRRC4C CHRNG GNA14 OSBPL6 CSRNP1 ITFG2 FAM184B IGSF10 SNX25 KLRG2 TAFA2 SUMO3 GARIN3 SLC16A3 PKD2 GJA9 SLC24A3 ABCA12 EIF3F ADGRL2 PLXNA2 LSMEM1 PTK2 NRCAM HES2 TSPAN16 ALDH6A1 HSPBP1 RASSF10 TMEM63B PCBP3 KRT9 DNAJB4 NCAPG CDKL1 FAM20C GUCA2A MYO15B ITCH LMO7 PTPRT CASS4 TMEM150B FRMD5 BMS1 PJVK CLUH RNF180 CEP44 RALGAPA1 BMAL2 SYS1 DHX57 POSTN SCN3A XIRP2 HTR1F PDE1C ELAVL4 KCNT2 ANGPT1 TSPAN13 MLF2 NEK11 NDUFA13 RAP1GDS1 BAZ2B GEMIN6 PCCB OXR1 ADSL FLT4 CR2 FASLG TMEM230 SPIC FAXC DLGAP1 XYLT1 TMPRSS11D CROT CTNNA1 NUP54 GSKIP PCNA S1PR2 IDE DTNA TNP2 CALN1 NDRG3 FRMD4A FEN1 SOS2 COPS7A MEIOC CHD6 FOXJ3 STING1 COPE MYO9A NKAIN1 TAS2R3 COQ3 AVIL KIF11 SCAMP2 ZNF280B LLGL2 PLEKHH2 PPFIBP2 GSTCD TPMT MSL2 DST RANBP3L FADS1 RSAD1 P2RX3 FGF12 LCA5 PCYT2 RRM2B PHLPP1 GARIN5B CFAP299 MED7 PCSK2 TSPAN3 CD5 ZNF207 GALNT2 SMOC1 ZFP69B LIN52 FKBP7 SLC4A7 SPON2 ITGA2B CBLN1 HYDIN NDUFS6 NFXL1 WASHC1 GOLGB1 CDHR3

Column: 12864_2020_7095_MOESM3_ESM.xlsx-Sheet1-Unnamed_4
Caption: and ZHp (P < 0.005, ZHp < − 2.576), respectively (Fig. 2, Additional files **3**)  Additional file 3: Table S3. A summary of genes from ZFst
Genes (1033): POLR2B DEAF1 PKP3 DPP6 CIBAR1 ADAMTSL1 NIPBL PIGT TMEM121B PCLO GRIA4 MFAP2 GTPBP1 EZH1 IFNLR1 HINT1 PPDPFL SNX25 FHIP1A VEGFB RTP3 SIGIRR TGM1 CHRNG CCDC71L RAF1 DAB1 HNF1B SUPT16H ACSL6 SCIMP FBXL7 MAP3K13 ZBTB6 FAM124B GPC5 HMGCS1 CSNK1D BCAS4 MOB3B FMNL3 PLXDC2 TNR DGKB ANO4 TMEM230 CHUK GCSH FMNL2 MEGF6 ASZ1 JOSD1 WWP2 TOMM22 PML PLEKHH3 PAPPA CFTR MED28 CARD11 AGR2 SCMH1 ERLN RABGGTA RBM47 TTC34 ADSL PCDH17 RBX1 TMEM45B TSPEAR KCNMB4 SCFD2 CUL4A WSCD2 PNPLA7 LYG2 SELENOP AP2A2 HPCAL1 FXYD5 THAP3 CCDC25 CCDC171 SGCD PHLPP1 FBXO4 SLC47A1 COL9A1 LNX1 TPMT LENG1 RPAIN PRPF40B OSCAR ZNF438 STIM2 ABHD4 SNAP47 ZSWIM9 STAT3 TNFRSF25 ITFG1 TCF4 LAP3 CHSY3 MSH2 SPIRE2 SLC3A2 TSPAN8 JAKMIP1 SRRM1 ZFP42 PNPLA8 FBXO2 REL DPPA2 CCDC152 MEI4 CAMKV STRBP PIK3CG ECEL1 MED7 MTR AGPAT4 PRKCH SLC4A5 LPP CYRIB MAD2L2 SUMO3 RASSF10 KCTD3 SLC5A8 BATF FAT2 COL12A1 ZNF260 RPH3AL UNC93A DDX11 YTHDC2 LIG1 FAM193B LRGUK VWDE PKDREJ SLC41A2 ERLIN1 CEP112 RNF123 RPLP2 RTP4 RUNDC3B NMNAT2 C1GALT1 TBC1D1 TBX6 PRKAR1B CIDEB RCAN2 EXT1 CHST15 PPP1R13B FAM185A IL27 HEPACAM2 TRA2B FAM186B PLCL1 ZSWIM2 ARAP2 MFSD6 HNRNPF CNTN3 TRNT1 DHRS1 PEA15 PCID2 RBMS3 SEC31B PDE8A SMG7 ADCY1 SCN1B MSH6 PRPF40A CHRND PCOLCE NKAIN2 ATP5PF TAF6L ALDOA NAV2 NR2E3 FBXL13 BNIP3 B4GALT7 MTHFD2 NRCAM PHACTR4 ATP6V0A1 KCTD13 GARIN1B FXYD7 FAM20C LSAMP KCNN2 CEP20 PRCP C1QTNF7 WNT5B GRM1 PGBD5 FXYD1 DISP1 KCNG4 IMMP2L CDYL A1BG EIF2S2 SLC14A2 TAC4 CTLA4 SLC9A9 MASP1 HACD4 MDH1B COPA AGFG2 NPR3 MARVELD2 DRD4 MMEL1 MOCS2 FKBP5 TRAIP CLSTN2 E2F7 NWD1 PTGER3 ZMYND8 NAGK PRSS56 COL19A1 UST GLTP ST6GALNAC3 FREM1 MYO5B LRRC28 JMY HIF1AN FGD4 HSD11B2 RABL2B TIGD4 WDR74 PTP4A2 FERMT3 KCNT2 PTPRT FOXM1 IWS1 SACM1L TEX52 GRK4 ZBTB26 CMYA5 PKD1L2 GABBR2 B3GALT1 HDAC9 CROCC NHP2 LPIN3 KPNA3 ARHGAP32 OBSCN KIF24 SHPRH OAS1 OTULIN GALR1 MAP10 SPECC1L C1QBP MAL ZNF235 CNTNAP2 MIB1 EXOC4 TRPT1 NEK6 ENTPD4 CNTN1 GARIN1A FANCF GNG12 CBY1 PAH CNTNAP1 SMIM5 PCDH9 ARAP1 GUCA2A TENM3 PEX2 ASAP1 RBAK AQP7 TMCC1 FLRT1 CALCRL FXYD4 LRP2BP SPACA9 PARD3B ITGAE EPS8L2 PAM RPGRIP1 HSPA5 SCML4 TET3 ESPN NUDT2 OTUD7A PDE4D CRBN TNRC6B SLX1A RABGAP1 KDM4A NARS2 LIMD1 LINGO2 SH3RF3 OSBPL2 METTL17 NCSTN BARX2 ACOT7 RNASE13 ANK2 ADARB1 BACH2 ESCO2 NFRKB EPHA5 NIPSNAP2 CWF19L2 CCL24 POLR1A CCT6A CEND1 CSMD1 MBOAT7 GRIN2B ADAD2 ANKH MEGF10 TMEM223 RNF225 PLCB3 FAM187A SEC16B PSTPIP2 SASH1 FASTKD2 ASTN2 LRPPRC LRRC2 PKD2L1 LAMP1 DYNC1I1 AP1G1 COL6A3 ITGBL1 RNF187 NYAP2 ARHGAP20 ATXN7L1 UCN3 HEATR6 CA4 ATP13A2 GNA14 DEK GFAP PIDD1 TAX1BP3 BIRC6 PRKG1 AP2B1 CDC5L RASA3 OCLN IP6K1 SPPL2A CNPY1 PUS10 TRMT10B TMEM108 ITGAV SRPK2 CPLANE1 INO80E POLR1D HPSE2 GIT2 EBF2 IGSF21 YARS1 LNX2 TUB SMARCC1 PSPH SNX4 GUCA2B ADAT2 DNAJC11 FAM135A SANBR BCR CNOT1 BMP6 SF3A3 ADIPOR2 ATP2C1 FNIP1 ABAT RPH3A PNPLA2 TBC1D10A GPHN S100PBP PLCH1 UPF1 PRLR ADGRL2 FBXO6 POU2AF3 STOML1 CLN3 FER CCL26 ADGRL3 TRIML2 TSPAN4 RC3H2 DAD1 IDH1 SOWAHC BEND4 ZC3H14 SLC10A2 LRP11 WDR72 ZBTB48 KLHDC7A TAFA1 RMND5B HILPDA FKBP2 LCT AUTS2 LAMA2 FOCAD CPNE7 EMC6 GLI4 SLC2A6 CNOT3 CHD8 JAKMIP3 ALDH3A2 ZNF285 KIF1C EN2 NOL9 RELL1 CDH15 LLGL2 TINF2 HIPK1 EFTUD2 FRMPD1 FBXO11 NR6A1 SPIC TUBAL3 RALY JAM2 FIGLA SLC33A1 MYBPC1 ZNF454 FCRL3 CAV1 CACNA1C PLEKHH2 TUT4 ZFP41 ARHGAP15 HOMER2 AP1M1 TRPV1 NSMF BOLA2B DOC2A FBXL17 CEP250 NOP9 CYFIP2 PUM3 TARM1 RRM2 SF3A1 EFCAB3 PTTG1IP ASIP ATP1A4 TRPM7 UTS2R FBN2 MYO9A GMDS RNF216 WFDC1 FBXO24 YPEL3 UBR5 PDGFB TAFA2 PTPN21 ROBO3 NEDD8 SNX8 GARRE1 AFF3 ROBO1 CILK1 AVEN ADGRB3 ETS1 KIF18B DGKG ARMC12 DBNDD2 CLIC4 HES2 AMPH IGFBP1 GRHL1 NIM1K ANO9 RFK GK2 PRDM16 LCLAT1 NET1 MRPS12 NUPR1 TFPT COL6A5 SLC34A2 TTC38 MRPL30 NDUFB8 PWWP2B RRBP1 CABP5 LIN54 ZBTB43 PTF1A INPP5A IMMT PDGFC AK7 FANCA AGBL1 TALDO1 PTPRB DDIAS SPATA7 CTTNBP2 TRIM6 DHX8 DARS1 GAP43 GABPA GDPD3 TANC2 CFAP61 INSM2 DCLRE1B ZNRF3 ATP2A3 SOX5 SULT1E1 LMX1B SREK1 SHPK ADGRD2 ABCC9 WNT8B MAPK3 TMEM40 RPL13 GPATCH8 CPNE6 GSTA1 PCK2 DYNC2LI1 EIF3B RPS5 PKDCC TMX4 CAMKK1 FAM184B UBE2G2 SUN2 TIAM1 GRAMD1A RCC1 PSMB7 LOXL1 SLC30A10 DNAAF1 MEIKIN NUDT22 ZNF280B CACFD1 ANKRD28 AGAP1 BAZ1A ABLIM3 MEAK7 PEX13 MYO15B KCNQ1 TSPAN11 SIN3B ZNF594 CALCR BOLL VPS50 VANGL2 MEF2A FGFR2 PINX1 HIF3A CAVIN1 ZBTB34 SLC39A12 ASTE1 KIF13A CAMTA2 BCL2 ATMIN RUNX3 EPG5 OLFML3 NRXN1 ST6GALNAC5 CCDC91 MLH1 DPYD CNTN5 ANKUB1 SLC22A31 COTL1 FAP LRP5 WASHC1 MAN2A1 PRDM5 LYPD6B CPO GRM7 CHMP1A ERBIN SLC28A3 LAMA5 RNF144B INCA1 NDRG2 PAXIP1 GNAI3 GRM5 HMCN1 SIX3 LAMC2 KLF11 KCNH7 GSE1 TRIML1 MYO7B LRTM2 CACNG2 DNAJC4 TLCD3B TMEM44 FOXJ3 DHX33 ORC6 TRDMT1 CHID1 SDC4 XKR6 ST3GAL3 NTRK2 FRAS1 SGF29 TTC27 TMEM179B ZDHHC1 FXYD3 POLR2L PTCHD4 PTCD3 TAF1C SCAPER ITK P2RX1 N4BP3 ARL6IP6 FBXO30 SYCP3 FBLN2 PCNA IQSEC3 PDCL NAV3 CNKSR3 GRM6 PAPPA2 TPPP2 PRDM10 EPC1 ITGB5 MITD1 EIF4E2 NSUN7 PRKAG2 SCAMP1 CCDC102B ETV4 SLC1A3 ADRM1 YIPF4 ARFIP1 ATP6V0D1 PAPOLG ANKRD29 CUX2 SLC8A1 KCNK10 MACROD1 SPRY4 PROZ UPF2 CDHR4 NYAP1 GPIHBP1 ZNF696 TSC1 PHKB STON2 EMILIN3 ZNF180 NR5A1 FSD2 SLC25A40 CACNB2 KCTD8 CYS1 FSTL5 DPEP1 AMIGO3 FAM171B AP4B1 GUCY1A2 TULP3 GPC6 FSCN1 CEACAM20 ECPAS PCSK5 LHFPL3 GMPR2 PAIP2B FCRL5 TMEM123 KLHL21 TTC23 ABHD3 TTLL2 PPP4C PTPN22 RYR3 B4GALNT4 TMEM80 PPARG GDF5 INSM1 ZFP3 INPP5B VLDLR DMRTB1 PDGFA FAT4 PHF13 UBXN4 CPA6 PGLYRP1 TP53TG5 ZNF584 ABCG8 NRL ZNF879 EPHA3 NELL1 CDH13 AK8 NOVA2 THSD4 CHMP4A NUBPL IL36R NRIP2 TCHP CCDC157 TOX SPAG17 MYORG SLC28A1 SKOR1 ACAD10 KRT24 CHPT1 LY6H SLCO3A1 BCL2L15 VPS35 UTP20 CDK10 HIRIP3 STIP1 USP3 FBXO44 NTF3 ATP8B4 ATXN7 RERG PPP1R14B SLC25A22 ZNF132 GATD1 KHDRBS1 PARP8 RNASE2 RALGAPA1 RAB8B CALD1 EPHB3 BRIP1 FTO DTNA CDPF1 KCNMA1 TCF25 MST1 STC1 ST7 SETD6 KMT2E SGCZ ANKRD13A P2RX5 LRP8 IARS1 EDIL3 PCBP3 MACROD2 LGI4 TEAD1 CCR10 KIF5C SAP25 FMN1 LRP1B RHNO1 IL17RA SYNRG FLI1 TSC22D4 PCMT1 PTPN1 TAOK2 PTPRD TMEM219 PPP6C NMU HMGA1 PDCL2 PRKN MATN2 PARD6B GNPTAB MDGA2 GPR61 ERBB4 INPP1 STX5 PLEKHG5 UGGT1 ABCG5 LRCH4 IL6ST CELF2 ACR KDM1B SETBP1 DCAF8 TSPAN13 USP32 PPARGC1A CSTF3 CASQ1 GTF2IRD1 TMC4 INKA1 TRNAU1AP SLC39A2 CHD6 RALGAPA2 ZC3H13 MACF1 SNAI2 SNTB1 TMEM106B CSMD2 CARMIL3 NDUFA3 APOBR HPN LYRM7 RABEPK PTPRN2 LYG1 GMPPB CENPN IGF2BP2 NEK11 INO80D CUBN SDHAF4 NOP14 GRTP1 SRGAP1 RIOK1 RBFOX1 ZNF804A RIPOR3 TENM2 ARL10 RNF13 TRIM68 SOX1 ADAMTS13 TAS1R1 PHLPP2 GARIN3 FGF1 UMODL1 NHLRC1 PCDH7 SPG7 PRPF31 SPATA33 COPS4 CTNS GSTA4 ZNF804B UBA7 TRPM3 CLASP2 LSG1 TEAD4 CDK5RAP2 ARHGEF16 SCD5 DNAAF19 KLF7 FIP1L1 RECQL5 ARHGEF28 RBM12B NHLH1 CCNJL KCNH8 WHAMM NUP88 NXF1 PSTPIP1 HAVCR2 THADA AFG1L APBB2 FBXO17 ACSS3 CCDC61 MTDH AQP3 PDE2A MAP2K5 SEL1L2 KAZN MALL BANF2 KRT25 SYS1 CORO1A HTR1B SLAMF1 KATNIP LIMCH1 TFPI UBE2D3 STAU2
